Source: Rummagene, which extracts columns of genes from supplementary tables. Genes are given as human symbols even where the study used another organism, and not in the table's order.

Genes (122): PNMA6A, SLC12A5, TEF, DKC1, EPOP, SYN3, ST8SIA3, GOT2, ATP2B3, POLR2E, CACNG3, MAPRE2, ZNF57, MYADML2, KRT17, ZNF528, PRMT7, TXNDC11, CBX6, CLTCL1, THOP1, DIRAS1, PGBD4, SEPTIN6, CLDN6, PRPS1, SLC8A2, RTL10, CHIC1, SLC25A14, GPRASP3, TLE5, PNMA3, MAP1LC3A, MRM1, SLC5A3, CACNA1I, SNAP25, ZNF554, SYT3, ZNF778, HNRNPL, SPTB, MAGEE1, NOG, DUSP3, ATP9A, B4GALT5, SIRPB1, SLC26A11, CORO6, EBP, PNMA6F, UBE2L3, TIMM29, MED9, CPEB1, ECSIT, MAGEH1, OCRL, ZNF626, ARMC7, MFSD12, NBR1, RBFA, ZNF780B, TEKT5, ZNF714, PI4KA, SLC16A8, CHRM5, ALDOC, PRKCB, RFPL2, SULT4A1, PPP1R37, STOML1, GGT7, ZNF610, DGCR6, VPS35, ZNF470, PRMT5, ZNF559-ZNF177, ARHGAP36, REXO5, HSDL1, TSPYL2, KLHL26, ZNF544, HCN4, MEIOC, NAP1L2, ARK2C, PIP5K1C, CA10, SLC66A2, VAC14, CDT1, KPTN, GRP, JPT1, EXOC3L2, CTXN1, MLLT1, ZNF835, PAFAH1B3, CLEC16A, MMP24, GNAZ, SPOP, BCAS3, CACNG7, XK, YBX2, MAPK8IP3, TMPRSS6, GJD2, BABAM1, VPS53, SLC38A8, RPRML
Column: elife-70779-fig8-data2.xlsx-Raw_enrichment_results-Unnamed_1607
Caption: of the adjusted p-value of each term. See also Figure 8—source data 1 and **Figure 8—source data 2**  Enrichment results of the genes in the consensus module (colored ‘turquoise’)

Genes (121): DESI1, ARVCF, FGD1, NEDD4L, GNA11, UPF3B, SMIM17, CHIC1, ISLR2, SIRPA, KCNE2, SMPD3, SEPTIN5, CDH24, GGA3, NEURL4, SLC6A4, ZFP64, ABHD8, JPT1, PIP5K1C, ADNP2, SHANK1, ZNF77, SNAP29, CBFA2T3, TSC22D3, RAI1, UQCC1, STK26, GEMIN4, ENDOV, FAM222B, TVP23A, ZC3H7A, ZNF430, CBX7, ZKSCAN2, BCAS4, RBFA, ZNF213, CDH22, NPTN, ST8SIA5, ZNF493, METTL2A, RMI2, SSTR3, CRTC1, NAPA, ZNF562, ITGA3, PNMA6A, YPEL1, UTP14A, INO80C, MPP3, GSS, FAHD1, TSPAN7, SLC12A6, SYN3, ADAD2, TBC1D25, PSPN, ZNF554, NKPD1, CPNE7, CACNG3, ORC6, SIPA1L3, DBF4B, SLC16A2, USP51, BCR, PNCK, PNPLA3, HAP1, SMARCA4, GPX2, DGKE, ZNF556, CDIN1, GLCE, KPNB1, ADSL, ZNF28, PIP4K2B, TJP3, MBTPS1, TCEAL1, AP3B2, ZFP92, ZSCAN22, LDAF1, PRR19, PGBD4, ACACA, NOTUM, TMEM184B, GGT7, ARL4D, MC4R, ATRX, MPP1, PEG3, CALB2, CLTCL1, MARK4, CDH8, ISM1, MAP3K10, ZNF441, DBNDD1, FBXO27, BICDL2, TOM1L1, ELAVL1, LARGE1, CACNG8, CBARP
Column: elife-70779-fig8-data2.xlsx-Raw_enrichment_results-Unnamed_1608
Caption: of the adjusted p-value of each term. See also Figure 8—source data 1 and **Figure 8—source data 2**  Enrichment results of the genes in the consensus module (colored ‘turquoise’)

Genes (122): SNN, PIN1, CASK, TOM1, SPATA2L, MATK, ACSL4, TASP1, PDYN, ELFN2, SPIN2B, SLC25A17, FLOT2, ERCC2, GRB2, GRP, MMP24OS, HDIP1, RNF152, GSS, TOM1L2, CLEC16A, SLC25A14, LPCAT4, ZNF541, CYP1A1, BEAN1, TLK2, NLGN2, CRYM, RSL1D1, PDZD4, HOMER3, LASP1, BLOC1S3, SYNGR1, OR1F1, KLK5, ZNF208, SLC39A6, TTC9B, HDHD2, HSDL1, KIF23, DOC2B, RLIM, ARVCF, AKAP1, KCNJ4, VPREB3, ZNF563, ZKSCAN2, GGA3, TP53RK, HS6ST2, ZNF714, CELF5, ZNF835, RAB15, PHF20, PDK2, ZNF556, DPF1, MEIS2, TBKBP1, TSHZ2, LRFN1, TANGO2, TMEM255A, RTL10, ADAM11, HLF, GPC3, ATP2B3, ZNF317, HOMER2, SLC12A6, TNFRSF13C, SLC35A2, WFDC1, PHLPP2, ADNP2, ZNF468, RAB39B, TADA2A, NPTX1, SLC7A8, HS3ST4, SLC16A2, EFNA2, TMEM145, MAPK1, PGK1, MPP3, ADNP, ZNF132, PARVB, ZNF778, GLOD4, RAB9B, CHAF1B, USP51, C2CD4C, TMEM191C, LARGE1, SLC25A41, ZNF304, MEIOB, NF1, ZNF213, MPP2, ZNF57, ZFP90, SPC24, PNCK, GTPBP3, PNMA6F, ACLY, TLE5, CD276, MBOAT7, RAC3
Column: elife-70779-fig8-data2.xlsx-Raw_enrichment_results-Unnamed_1609
Caption: of the adjusted p-value of each term. See also Figure 8—source data 1 and **Figure 8—source data 2**  Enrichment results of the genes in the consensus module (colored ‘turquoise’)

Genes (123): EFTUD2, TXNDC11, CCDC188, CDH3, MMD, SHISAL1, ZSWIM9, DUS1L, KDM8, HDX, SULF2, PDZD9, MGAT3, LRRC37B, CCNP, SMIM45, KRABD4, TSPOAP1, CMTM1, ZNF549, GNA11, TNFRSF11A, STK35, PPP1R3E, ARHGEF9, CPNE7, ARHGAP36, SYNGR3, MPP2, C1GALT1C1, UNC13A, CPLX3, PLXDC1, RASD2, TIMM50, MRM3, G6PC3, PDXP, DHRS13, PWWP3A, RLIM, ZFR2, ZNF57, PDZD4, DUSP14, GSPT1, MOCOS, SPRED1, GPC3, PAK3, BTBD1, PIM2, ZNF493, SIM2, ZNF77, FANCA, DNAJB7, RAB3D, OR1F1, ZNF91, ZNF263, ZNF845, TOM1, GJD2, EXOC3L2, SAMD14, ZNF331, SLC25A23, SUGP2, LPCAT4, RMI2, DHPS, ZNF821, NDUFAF5, CYP24A1, EPB41L1, MMP24OS, SLC2A11, MRPL10, ZNF385C, SPINT2, LRRC49, TMLHE, ARVCF, GPHN, ZNF304, INSYN1, UBE2L3, ZNF324B, HS3ST4, TANGO2, FZR1, CTIF, ZDHHC15, C2CD4C, LILRB5, ADAD2, SHC2, CYB561, HPRT1, POLR2A, RELCH, RPH3AL, ZCCHC18, GALR3, KLK7, FAAH2, MEAK7, DNASE1L1, SHFL, NETO2, EVPL, FOSB, PNCK, CNFN, PPM1F, ATP9A, OR7D2, JOSD1, GID4, GRB2, RPTOR, SPAG4
Column: elife-70779-fig8-data2.xlsx-Raw_enrichment_results-Unnamed_1610
Caption: of the adjusted p-value of each term. See also Figure 8—source data 1 and **Figure 8—source data 2**  Enrichment results of the genes in the consensus module (colored ‘turquoise’)

Genes (123): KLK10, ZNF324, CELF5, ANGPTL6, SENP3, MFSD12, NMT1, TIMM22, SEPTIN3, TLE6, OPA3, LIAT1, ZNF559-ZNF177, TMC2, RNF43, SELENOV, MYADM, APC2, SEZ6, ZNF263, GNAZ, HDAC5, SPATA2L, TMEM143, GCAT, FHOD3, GSG1L, EIF2S1, PRPS1, RBM12, USP10, SNN, RTL8B, EEF2K, GRIN2D, TSLIG3B, MACROD2, EVPL, TANGO2, CATSPERG, NTHL1, PLPPR2, GALR2, MIEF1, ZFP64, SLC22A17, ZNF208, ZC3H7A, ZNF77, ITFG1, ZNF416, TANGO6, G6PC3, RHOT1, HPRT1, AMER1, ARMC6, NEXMIF, TNFRSF11A, SP6, DRG2, GJD2, CCDC47, CMTM4, THAP10, SOCS7, BAIAP2, LENG9, CDIN1, ZNF749, ANKRD54, SCARF2, SPRY3, KDM8, FASN, NOG, NMRK2, L1CAM, MARK4, STK26, PSMD7, SPIRE2, DLGAP4, RASD2, ULK3, SLC9A7, MADCAM1, KCNH4, PPM1F, DYM, SHISA9, MAP1S, WFDC1, MAGEE1, CRB3, TM6SF1, PHLDB3, HLCS, RTL6, XIAP, RTN4R, GDI1, DNAL4, ZCCHC2, TRPC5, STOML1, RANGAP1, ZNF681, ATCAY, CABIN1, SHC2, FBXW9, PLD3, PDZD4, KCNB1, DOK5, MMP24, OTUD5, CACNB1, APOOL, RBFOX2, TIGD7, PPP1R9B
Column: elife-70779-fig8-data2.xlsx-Raw_enrichment_results-Unnamed_1611
Caption: of the adjusted p-value of each term. See also Figure 8—source data 1 and **Figure 8—source data 2**  Enrichment results of the genes in the consensus module (colored ‘turquoise’)

Genes (120): UBL4A, ZNF74, GALR3, HS6ST2, HTR2C, CBLN4, PRKCG, RTBDN, RRAD, FXR2, ZCCHC2, MEIS2, CDIN1, VPS53, TCF20, HAS3, DSN1, GSG1L, ZNF426, TMEM229B, SBK1, PHF20, CELF4, TLE6, TLE5, CDR2, RASGRP1, XYLT2, GDI1, FANCA, MCHR1, PPM1E, XRCC1, UPB1, DDX3Y, ACBD4, CYP24A1, HNRNPL, BCR, NPTXR, VSIG10L, VSTM2B, TCF25, HCN2, TEF, NR2E3, QPCTL, CDK16, PI4KA, VN1R1, PLK5, TIGD7, FOXRED2, SPAG4, FZR1, RTN4R, DNASE1L1, NUP50, ZSCAN2, GLG1, SPTBN4, CDH7, MEAK7, NOP56, ISLR2, PTGIS, ATRX, FAM219B, ATP6V0A1, ASB12, MYO15A, ERCC2, MOSPD1, ZBTB45, DYRK1A, ABR, CSNK1D, RHBDL3, PCSK2, HDAC5, GH1, ZNF91, PKD1, CHM, PNPO, ZDHHC15, EID2B, MRTFB, HROB, MYO5B, RNF157, GIT1, RTL8C, ZNF174, EPOP, CYTH2, PHKB, KIAA0513, ELAVL3, DCAF12L2, SHD, ZBTB7A, DGKE, RSL1D1, ZNF530, TUBB4A, GP6, ICAM5, SYNGR4, KCTD17, SLC25A42, EIF3L, TXNDC11, GRIPAP1, PVALEF, STAC2, AP1G2, ACSL4, KCNN1, PIP5K1C
Column: elife-70779-fig8-data2.xlsx-Raw_enrichment_results-Unnamed_1612
Caption: of the adjusted p-value of each term. See also Figure 8—source data 1 and **Figure 8—source data 2**  Enrichment results of the genes in the consensus module (colored ‘turquoise’)

Genes (120): SLC9A6, G6PD, COASY, GSPT1, SULT1A2, FSCN2, LTBP4, C19orf12, LONP2, GRIN2D, CRK, SBK1, UBL4A, TNFSF9, ZNF174, DYRK1B, DMWD, B3GALT5, PRR15L, SMG8, SGSM1, PARN, ZNF134, SIRAL2, RAB26, LRRC37A3, EARS2, FBXO27, SRC, TMX3, ZNF74, CACNG8, RIT2, ARG2, POLR3F, BORCS8, FOXK2, CSDC2, KCTD17, GSE1, CBX6, IRGQ, PRPSAP1, LMTK3, ZC4H2, TMSB4Y, ZCCHC3, GEMIN4, ZNF562, CES3, AURKA, SLC25A17, KLHL13, NAP1L3, CORO6, DRICH1, RTL8B, MEIS2, MBD1, ZC3H7A, ZGLP1, SNAP29, ATP6AP1, EIF3L, RBM12, SHBG, GNA11, PIP4K2B, POLRMT, USP11, CHTF8, VPREB3, B4GALT5, PTPRA, POLR1G, CYP1A1, SLC16A8, JPH4, ZNF653, AKAP1, RRP7A, HROB, SCARF2, FSIP1, FBXL20, REXO1, GPC3, ZNRF1, PIP5K1C, ZNF649, EPN3, DOK5, PIK3R2, MAST1, MATK, TFE3, RPP25, TLE5, ALKBH5, DLGAP4, C17orf75, ZNF549, TMPRSS6, MAGEE1, ZNF675, HEXIM1, PAK3, USP10, RDH13, CREB3L3, ASB16, ZNF592, SENP8, MC1R, OCRL, SPRED1, SPIRE2, FSD1, ZNF597, PGK1
Column: elife-70779-fig8-data2.xlsx-Raw_enrichment_results-Unnamed_1613
Caption: of the adjusted p-value of each term. See also Figure 8—source data 1 and **Figure 8—source data 2**  Enrichment results of the genes in the consensus module (colored ‘turquoise’)

Genes (116): PARP6, ATRX, RAB3A, NFE2L1, UTP14A, KLHL22, GLOD4, CBLN4, NOMO1, CBX7, SCAMP5, MCOLN1, FDX2, PSMD11, CCNE1, WDR44, SPRED1, FGF13, ZNF154, BAIAP2L2, FARSA, EIF3C, N4BP1, IFT38, NUMBL, MBOAT7, RBBP9, RDH11, UTP4, CA10, ZFR2, IKBKG, LILRB5, LASP1, RTL8C, CASKIN1, PACSIN2, RSL1D1, GPR176, HAPLN4, TJP3, ANKRD24, MTMR4, EFNB3, GDI1, ARHGDIA, GNA11, SULT1A1, TRPC5, SLC43A2, FGF22, DCC, PIN1, NEUROD2, BLCAP, CSTF1, HEXIM2, TUBB3, FAM133A, P2RX6, ECSIT, GTSE1, SETBP1, KIAA0513, RGS9, RAB40B, HDX, NRSN2, SLC2A11, SHISA9, ST13, CES4A, VPREB3, KLF16, ZNF681, HPRT1, BCAS4, PRDM15, ZNF597, TMUB2, ZNF615, UBFD1, CELF5, DHRS2, MIEF2, DLGAP4, ELFN2, EPS8L1, C16orf95, FOSB, AVP, ZC3H12B, ZNF41, CCDC120, CYTH2, TCF25, DBP, ZNF546, LRFN1, MPND, MYPOP, ZNF416, ALPK3, GDPD1, SEZ6L, LYPD5, SLC6A4, MLX, DESI1, G6PD, DOK6, ZFP1, UBE2O, NDRG3, LMAN1L, TSLIG3B
Column: elife-70779-fig8-data2.xlsx-Raw_enrichment_results-Unnamed_1614
Caption: of the adjusted p-value of each term. See also Figure 8—source data 1 and **Figure 8—source data 2**  Enrichment results of the genes in the consensus module (colored ‘turquoise’)

Genes (118): TBCD, RETREG3, DEF8, PPP2R1A, ZNF630, MRTFB, PLXDC1, UBOX5, SEC23B, ZNF780B, PJA1, RAE1, TOM1L1, TVP23B, SREBF2, FZR1, BOLA2, ADNP, PDE4A, MBD2, MYADML2, HPS4, SLC9A5, CYGB, CABIN1, DKC1, NDRG3, SYNGR1, RILP, PGK1, TTLL1, AURKA, ATCAY, TMEM184B, NTRK3, HTR2C, SULT2B1, MC1R, CAMSAP3, CBLN1, DSN1, CARMIL3, CA11, RTTN, CD226, NLRC3, LILRB5, SLC2A11, RUNDC3A, ZNF671, CPLX3, SELENOV, NOVA2, ZNF441, PCDH19, DCTN5, IKBKG, CELF5, NF1, TM6SF2, APOOL, MAGIX, SHD, IFT38, ARK2N, L3MBTL2, MAP3K14, TRIB3, RDH12, UBE2Z, NNAT, SLC37A1, NIP7, NLRP2, PDE4C, TMEM191C, GSPT1, PDXP, GSE1, EIF3C, YPEL2, PPP1R12C, RASGRP1, TSLIG3B, PGAP3, ALOX12B, G6PD, CACNG4, SEMA6B, PALM, ZNF726, ATXN7L3, PI4KA, FBXO22, BUB1B, FBXO31, PDXDC1, ADAT1, TSHZ3, MRM3, CDK5R1, CERK, RAD23A, PPM1E, MAGEC3, ZNF235, RTN2, MOSPD1, CSNK1G2, SHFL, LMTK3, ZIK1, SMIM10L2B, CELF6, EGLN2, ZCCHC12, MLST8, ARHGAP36
Column: elife-70779-fig8-data2.xlsx-Raw_enrichment_results-Unnamed_1615
Caption: of the adjusted p-value of each term. See also Figure 8—source data 1 and **Figure 8—source data 2**  Enrichment results of the genes in the consensus module (colored ‘turquoise’)

Genes (117): MGAT3, DHPS, SLITRK4, TTLL1, DKC1, EEF2, NALF2, IKBKG, PSMD3, RPA1, STK26, PLPPR3, MPP1, IER2, VAT1L, VSTM2L, CRHR1, ZNF780A, PPP1R12C, ZNF587B, FSIP1, ST8SIA3, LRRC37B, CPNE6, SSBP4, PSMC4, JMJD6, CSTF1, JPH3, DET1, KCNG1, ZNF285, SMIM10L2A, ULK3, TMEM266, TIPE1, TTLL12, SERPIND1, RRN3, ANKRD27, ALOXE3, B9D2, SYT5, PARN, PHOSPHO1, SYP, CHM, YJEFN3, ZNF407, CDKN2D, MAPK1, KCNJ4, TMED6, SLC9A6, PRR36, TUBG1, PMEPA1, ASIC2, FSD1, GALR3, RTTN, C16orf95, LENG9, HSD11B2, FZR1, SACK1G, PSMD12, CSTF2, COX11, TUBB3, CSNK2A1, CACNB1, ADORA2A, ARIH1, ZNF610, PGRMC1, MFSD12, SRC, BTBD2, FUT1, TIMM22, ZNF530, FDX2, ACTN1, KLHL13, FTSJ1, MISP, CHP2, DSN1, CABIN1, RPS6KA6, FAM171A2, MN1, OPA3, WDR4, RANGAP1, NPIPB12, VSTM2B, HEATR3, PGP, FASTKD5, SLC24A3, CLUL1, TBC1D22A, TRIM37, GCAT, DBP, BOLA2, NHSL2, CLTC, RASGRP1, SLX4, PPP5C, RUNDC3A, SHISA9, ARK2C, RAC3
Column: elife-70779-fig8-data2.xlsx-Raw_enrichment_results-Unnamed_1616
Caption: of the adjusted p-value of each term. See also Figure 8—source data 1 and **Figure 8—source data 2**  Enrichment results of the genes in the consensus module (colored ‘turquoise’)

Genes (119): HLF, CACNA1A, MPP1, ZNF546, CILP2, MEIOC, PDE4A, PITPNB, ZNF280B, ZBTB7A, HES7, TAFA5, FAM171A2, B9D1, BMERB1, ST8SIA5, SULT1A4, CARM1, RAB22A, QPCTL, PKNOX1, FAM219B, SRXN1, ELL, NPIPA2, MED16, EIF3L, GALNT16, GPR176, FBXO31, AP3D1, TDRD12, SPPL2C, DBNDD1, INSM1, TGFBR3L, DKC1, ABR, YPEL2, MAZ, MIEF1, DISP2, ZNF528, TRAP1, ADORA2A, FSIP1, ATP9A, SNAP29, DLG3, NXPH3, TULP2, PLPPR3, SLC32A1, TUBG2, DCAF11, PPP1R3F, MRTFB, MFSD11, PNMA8A, DIAPH2, GALR3, BLCAP, ZNF229, FASN, PIP5K1C, RDH13, STAC2, HSFX1, KPNA2, BBS4, MPND, MESP1, PORCN, DEF8, PRKCB, PTGR3, SLC9A6, DRP2, LZTS3, TOX3, JOSD1, FHL1, SAFB, RHOT1, RTN4RL1, ATP1A3, BRCC3, CDYL2, ZNF551, ZNF711, RNPS1, MFSD12, ATP6V0D1, CA11, PEAK1, HS6ST2, ADCYAP1, SRC, WDR44, PPP6R1, RTL5, FAM209B, CBLN2, KLHDC4, ZC3H7B, SYT5, NKRF, C19orf12, SGSM1, CA4, NEDD4L, FBXW9, MSL1, MAP3K10, MPPED1, TERF2, ZNF814, TTLL12, TMEM132E
Column: elife-70779-fig8-data2.xlsx-Raw_enrichment_results-Unnamed_1617
Caption: of the adjusted p-value of each term. See also Figure 8—source data 1 and **Figure 8—source data 2**  Enrichment results of the genes in the consensus module (colored ‘turquoise’)

Genes (118): ZSCAN1, MPP1, RAE1, ALG12, FGF13, TTC9B, RPGRIP1L, YIPF2, RPP25, CACNG3, CSNK1D, MATK, NETO1, CCR10, TNPO2, ARMCX1, NOMO1, NONO, DDRGK1, CLCN5, ADCY9, GALR1, ZNF180, ZNF574, LINGO3, RAPGEFL1, SCRT2, GNAS, MGAT5B, SHD, MMD, CTU2, DMWD, NPIPB12, HDHD2, ABCC1, NAP1L3, SYT5, CITED1, TJP3, ZSWIM4, RHBDL3, SNAPC2, MESP2, DNAL4, ACTR5, CD99L2, ZCCHC12, DHX40, ABCA3, MEIOC, CCNE1, PPP6R1, SULT4A1, CENPN, FBXL20, VAMP2, ZNF830, HCN4, TK1, U2AF1, FAAP24, FUT1, NNAT, NOB1, GRP, P2RX6, SEPTIN6, ADAM11, DOC2B, CTCF, GRK3, IDH3A, ANKRD54, XBP1, UPB1, PRRT2, CRK, NAPB, ADSL, ZNF534, PARN, LRRC37A, CDKN2D, ZFP64, TEF, GPR176, PNMA8B, R3HDM4, GPC3, UBXN6, SLC39A9, TMLHE, ZNF154, JPH3, BLCAP, SLC16A8, ZNF93, CREB3L3, BRCC3, APPBP2, BRSK1, IPO4, MED16, EBP, REX1BD, SLC47A1, BCR, CSTF2, HSD11B1L, SGSM2, KNSTRN, ZNF780B, SPOP, ARSG, DLGAP1, EIF2AK4, DHDH
Column: elife-70779-fig8-data2.xlsx-Raw_enrichment_results-Unnamed_1618
Caption: of the adjusted p-value of each term. See also Figure 8—source data 1 and **Figure 8—source data 2**  Enrichment results of the genes in the consensus module (colored ‘turquoise’)

Genes (123): HPRT1, BRCC3, PTGR3, MATK, SEZ6L, SSTR2, CCNP, RHOXF1, SPRY3, CARMIL2, DEDD2, ZSCAN18, WIPF2, SLC66A2, NNAT, MAST1, PFAS, NSDHL, ZNF682, PANX2, MNT, SEMA6B, SGSM1, ST13, ZFR2, EIF3L, CCNF, CMIP, AKAP10, NOMO3, CSDC2, R3HDM4, CDIPT, SLC43A2, ZNF28, DBF4B, FSD1, SCAMP5, TMEM35A, KLHDC4, FAM117A, TTI1, ZNF671, RAB22A, PLEKHD1, PGRMC1, SYNDIG1, GMPR2, PABPC1L2B, NPTXR, NOMO1, EFTUD2, EDN3, CARM1, MAP3K10, CTIF, PPP6R1, CTXN1, TIMP2, CALM3, PNPLA3, PVR, ATRN, MCF2, MAZ, FTO, NUDT10, PPP1R16B, BUB1B, GDPGP1, PALM3, GPATCH1, TK1, NHSL2, BRSK1, C17orf75, AKAIN1, GPRASP2, PIM2, IL11, LHB, TSHZ3, LONP1, AFF2, TMPRSS9, LRRC37A2, DBNDD1, KISS1R, NEUROD2, PNPLA5, ANKRD24, CORO7, TMEM59L, FOXK2, MYPOP, TULP2, PDXDC1, CBX6, RRP1B, EIF2AK4, RASL10A, NOG, TMEM191C, DIAPH2, BCAS3, FAM110A, LIG3, RNF152, NPTN, SLC2A11, CYP24A1, UBE2L3, RAB39B, BAHD1, TIMM29, ZKSCAN2, EXOSC6, DNAJA4, LIAT1, BAIAP2L2, CDT1, CNTNAP1, CLTC
Column: elife-70779-fig8-data2.xlsx-Raw_enrichment_results-Unnamed_1619
Caption: of the adjusted p-value of each term. See also Figure 8—source data 1 and **Figure 8—source data 2**  Enrichment results of the genes in the consensus module (colored ‘turquoise’)

Genes (120): DISP2, DOC2B, YPEL1, SACK1D, CBX7, ADISSP, TMEM255A, NUDT11, KDM8, MPND, CANT1, ANKRD27, SEZ6L2, PDXK, CBX6, DYM, L3MBTL2, ZNF814, ATP2B3, ACBD4, KRT23, COG1, CD276, DESI1, CBFA2T3, BUB1B, BEX1, TMEM184B, TIMP2, DRP2, PRRT2, PRKACA, SAMM50, PABPC1L2A, ZFY, ZNF626, TGM1, FBXO22, NOVA2, CDH13, SLC25A41, KISS1R, GALR1, GRK3, AKAP1, PSMD11, PARD6A, PGAP3, ASPHD2, DNAJA3, CCDC177, DOK5, SHD, ITGA3, AARS1, CTU2, TIPE1, RAB40B, CRABP1, RTL5, GNG7, TOMM40, BECN1, SLC16A8, PCDH19, POLR2E, YIPF2, NKRF, DACT3, ZNF774, RAP1GAP2, PDXDC1, TTC9B, PLD3, TNFRSF11A, ZNF329, FARSA, VPS53, SLC32A1, DHDH, ZNF468, RBFA, RRN3, BRSK1, ARL17A, VAPB, OTUD5, CCDC32, SMARCA4, EPB41L3, TMEM185A, ZFR2, ZNF628, VSTM2L, ZNF526, USP22, CA4, CES5A, RSPO4, PNPLA3, CABIN1, TMLHE, RANGRF, UBE2S, RAD51D, TLK2, APMAP, ADAM11, IDS, AP1B1, CRTC1, DENND6B, RILP, ATCAY, LSM14B, WDR88, LIN7B, PABIR2, TEDC2, ELAVL1
Column: elife-70779-fig8-data2.xlsx-Raw_enrichment_results-Unnamed_1620
Caption: of the adjusted p-value of each term. See also Figure 8—source data 1 and **Figure 8—source data 2**  Enrichment results of the genes in the consensus module (colored ‘turquoise’)

Genes (119): RBFOX3, HEXIM1, CANT1, SS18L1, PDK2, ADORA2A, C19orf73, GSPT2, SEPTIN6, GFOD2, KCNG2, FSD1, SYNGR1, RAD23A, PTPRM, CYB561, CDH7, ATCAY, ZNF845, TIMM29, TOP1, RAB37, RRN3, CDIPT, NPIPA5, GNAO1, CCDC106, CDC25B, PSMD3, ADNP2, HSFX1, ADAMTS10, APPBP2, NLE1, NPIPA7, EPX, TBCD, NECAB2, P2RX5, ZSCAN18, TCEAL1, SLC25A23, NDEL1, POLR2E, SPTBN4, RTL6, EFTUD2, ACTR5, CDIP1, TBC1D24, GSK3A, ZNF778, NAP1L2, THOC5, RPH3AL, ZNF628, GRIA3, MEI1, KCTD13, KNSTRN, SHISAL1, DIRAS1, ZNF544, WDR45, PPP5C, GEMIN4, KRT17, TRPM2, TTI1, CDK5R1, KCNJ4, IL11, CHRNA5, HOMER3, CCNP, UNC45A, TIMM8A, WNT3, PDZD4, LIPG, SBF1, GSG1L, NMRK2, UBXN6, RANGAP1, BMERB1, CSTF2, SMIM10L2B, PITPNB, RPA1, STRN4, CITED1, CLPTM1, TMEM184B, CBARP, INSYN1, MAPK1, NOS2, TDRD12, SLC8A3, PTGES3L, LRP3, DISP2, CDT1, ZNF66, GNAS, CBLN4, NSDHL, LHB, ST3GAL2, SPRY3, TINCR, RPUSD2, ENTPD6, ADGRL1, TMEM74B, RABGGTA, RAB3D, NRG4
Column: elife-70779-fig8-data2.xlsx-Raw_enrichment_results-Unnamed_1621
Caption: of the adjusted p-value of each term. See also Figure 8—source data 1 and **Figure 8—source data 2**  Enrichment results of the genes in the consensus module (colored ‘turquoise’)

Genes (119): AURKA, PLD3, EFNA2, ZNF559-ZNF177, DDX3Y, CBX8, JOSD1, TEF, SREBF2, ERVK3-1, CHRNA3, CBARP, THAP11, ACBD4, RPRML, KNSTRN, AMFR, SAFB, ABCC1, PABPC1L2B, ZFY, IL34, EPN1, SLC32A1, BCAS3, AP2B1, HAP1, AKAP8, CHIC1, IER2, HRH3, CBFA2T3, PTPRT, SACK1D, SLC38A8, MTCL1, GPATCH1, GLA, UBE2S, EDN3, NIPSNAP1, PYGB, RCCD1, GEMIN7, LIAT1, CPNE7, NUMBL, UPB1, RTN4RL1, THOP1, ACE, MSL1, PLPPR2, EEF2, SAMD14, MAMLD1, UPF3B, RAB9B, RBFOX3, ZNF331, NUP50, XBP1, KCTD2, RTL6, MYO5B, ASIC2, FKRP, QTGAL, ZNF329, BMERB1, ATP6V0C, TMX3, SUMO3, MGAT3, ZNF430, KCNJ4, SEZ6L2, SYP, DNASE1L1, MAGED4B, C2CD4C, SNPH, MPND, NOP9, PPFIA3, TRMT2B, BAHD1, MGRN1, LIN7B, MYH10, SMARCA4, CRB3, SHANK3, TSPOAP1, STOML1, PPM1F, CAMKK1, NPIPA9, DCAF12L2, SUGP2, PNMA3, RUNDC1, RAD51, CIC, SLC66A2, GPI, SBK1, TMEM266, DOC2A, AP5S1, NLK, CCDC106, SMIM10L2A, GLOD4, SEMA6B, MED6, ZNF280B, PNMA8A, HEXIM2
Column: elife-70779-fig8-data2.xlsx-Raw_enrichment_results-Unnamed_1622
Caption: of the adjusted p-value of each term. See also Figure 8—source data 1 and **Figure 8—source data 2**  Enrichment results of the genes in the consensus module (colored ‘turquoise’)

Genes (116): CSDC2, GLYR1, APC2, VPS53, TIPE1, FAM156A, SPATA2L, ACR, ZNF778, VAC14, EDC4, ZNF544, NANP, FGF13, TLCD3B, CACNA1A, PAFAH1B3, MYADM, SHC2, ZSCAN5B, SLC16A2, NBR1, ZNF714, ARMC7, MRM3, FKBP1A, RALBP1, CCDC32, PPP1R9B, LRP3, TMEM255A, ABCC1, EGLN2, MBTPS1, ZFP92, TUBB4A, ISLR2, TIMM8A, CBX8, NYNRIN, DOK6, METTL2A, RASL10B, ZCCHC18, ADARB1, NF2, ZNF554, PANK2, KCTD13, DPH1, PPP1R16B, ARMCX3, TMEM132E, RASL10A, CABLES2, RBFA, SGSM1, SPTBN4, ZNF426, HEXIM1, WIZ, CCDC106, NUDT21, CBX4, PTPRT, TTC9, PDPK1, NOMO3, SULT1A2, UBXN6, SIRAL2, LSM14B, ZNF582, RNF43, PABPC1L2A, SLC17A7, CACNA1F, KREMEN1, ZNF584, PDCD2L, NSDHL, EFNA2, KLHL10, ZBTB7A, ADCYAP1, SMARCA1, RAB3D, TOX2, ATP2A3, ZNF280B, MBD1, NPAS1, PRC1, HSD11B1L, KCNH6, GCHFR, ARMC6, C19orf73, RSPH14, PEAK1, CSTF1, PPP1R37, SEPTIN3, TMEM97, FMNL1, ATP6AP1, RCVRN, JOSD1, ELAVL3, BAHD1, PNMA8B, RASGRF1, RAPGEFL1, DNAL4, MIEF1, NPEPPS
Column: elife-70779-fig8-data2.xlsx-Raw_enrichment_results-Unnamed_1623
Caption: of the adjusted p-value of each term. See also Figure 8—source data 1 and **Figure 8—source data 2**  Enrichment results of the genes in the consensus module (colored ‘turquoise’)

Genes (119): HEXIM2, VPS33B, TSPYL2, FAM209B, MAP3K14, SEMA6B, MAP3K9, CREB3L3, XIAP, LTBP4, CERK, SRSF6, ANKRD24, SULT1A1, CACNA1I, PWWP3B, ZNF181, SIRPA, PRKCG, LONP1, CBX4, LIG3, AP1M1, GTSE1, PRR19, ZNF57, GDI1, USP9Y, HSDL1, ARMCX2, CALM3, KPNB1, VAPA, GNAZ, FANCA, DDX3Y, SKA1, GRK3, CBX6, VMA12, RTTN, PNCK, GH1, GAS7, ARL4D, NAGPA, PPFIA3, PLPPR2, RNF24, CPNE7, NKPD1, PPP1R3F, DOC2A, OGFOD1, MEIS3, CCDC32, GPI, PLCXD1, SGSM2, ACLY, ADNP2, ZNF653, ERVK3-1, CALB2, ZNF132, LDOC1, EEF1A2, NOMO3, DDX28, RRP7A, BORCS8, XKR7, RHOV, TLK2, TIMM22, ZNF493, TBC1D16, COL6A1, LPIN2, GDE1, ATP2B3, DESI1, TINCR, MCOLN1, RPUSD2, RASL10A, PWWP3A, TMED3, WIPF2, B9D2, SS18L1, EPN1, ZG16B, CYP1A1, DNAL4, LINGO1, CHIC1, ZSCAN5A, GEMIN4, ZNF667, OCRL, AP1B1, GGNBP2, GLA, MTMR4, SACK1D, JPT1, STXBP6, ZSWIM4, UBE2G1, NEXMIF, SCAF1, XYLT2, PLK5, CABP7, POLRMT, MAPK3, PIN1, GDAP1L1
Column: elife-70779-fig8-data2.xlsx-Raw_enrichment_results-Unnamed_1624
Caption: of the adjusted p-value of each term. See also Figure 8—source data 1 and **Figure 8—source data 2**  Enrichment results of the genes in the consensus module (colored ‘turquoise’)

Genes (120): MEI1, STK26, TLCD3B, ARL2BP, SEZ6L, TBC1D16, RAD51, LMAN1L, ZSCAN22, THUMPD1, ELAVL3, NAPG, ANKRD24, MNT, ZNF385C, NOVA1, CACNG7, DHRS11, BCR, EPS15L1, PDZD4, CDC6, FITM2, TBKBP1, PHLPP2, FXYD7, SAFB, STK35, AP1B1, TM6SF2, SPNS2, ZFP28, RAD51D, NEFH, ADAD2, SV2B, ATP1A3, PRMT1, UBL4A, PACSIN2, C2CD4C, SLC8A2, CLCN5, SHFL, DUSP3, CPLX3, APC2, FGF22, SARM1, ZNF48, DCAF12L2, BLOC1S3, TIPE1, MINAR1, FLYWCH1, MLLT1, EIF3C, ESRP2, SCO1, CRK, SLC17A7, ECSIT, NUMBL, SHD, ZNF667, REXO1, STS, VPREB3, L3MBTL1, CLEC4G, ALG1, FMNL1, ADSL, ZNF324B, IDH3A, CYB561, SLITRK4, NPIPA7, SCN4A, RNF128, ZNF77, TMEM145, ADRA1D, TAFA5, TRIM37, RGS6, FGD1, SPATA2L, GLOD4, SAMD10, CRHR1, SPIRE2, GGA3, ZDHHC15, RNF215, RAB22A, SLC16A2, DACT3, CBLN2, TOP1, HRH3, VPS18, TM9SF4, UTY, CACNA1G, CBX7, SGSH, DDX3Y, NPTXR, PNCK, PALM3, RPUSD2, FTCD, TBC1D22A, BEX5, DLGAP1, ARMCX2, ZNF208, DCC, ZNF181
Column: elife-70779-fig8-data2.xlsx-Raw_enrichment_results-Unnamed_1625
Caption: of the adjusted p-value of each term. See also Figure 8—source data 1 and **Figure 8—source data 2**  Enrichment results of the genes in the consensus module (colored ‘turquoise’)

Genes (117): ZNF689, ZFP28, DRICH1, TLE6, MRM3, STRN4, BOLA2, TCEA2, CABLES2, MAGEE1, KRT23, PALM, PRNP, CBX6, MEGF8, ASPHD2, ZNF821, SCAF1, PRR36, CX3CL1, PTPRT, NUDT10, CPT1C, KLF16, HS6ST2, PCNT, KIF3B, NPIPA7, ZNF91, AKAIN1, MAP3K14, HSD11B1L, NETO1, TMSB4Y, G6PD, SLC35E4, ZNF470, THOC5, VAPB, SLC25A17, FXYD7, PRKACA, NPIPA9, MBD2, SMG8, SLC35E1, ZNF584, SMARCA1, SLC26A11, AFF2, PLA2G15, SHD, MAGED2, ST8SIA2, KREMEN2, ULK3, TMSB15A, RAP1GAP2, ZNF653, PSPN, SREBF2, FSD1, PLK5, CA10, NLE1, GRB2, SHC2, WFDC1, REXO5, ACE, FOSB, MAPK3, TTPAL, SHROOM2, CHAC1, ADPRM, MYBBP1A, KCNH4, DNASE1L1, TBC1D8B, UTY, SPPL2C, PDZD4, CILP2, SAFB, METTL22, TOX2, MPP3, SGSH, CPLX3, RAD51, KPTN, ZNF574, MRM1, RGS9, SLC43A2, FANCA, COCH, SYNGR1, GCHFR, ICAM5, TTLL1, CACNG8, SLC2A11, DCAF4, TAFA5, ZNF441, ZNF324, GNAL, TMC2, EGLN2, MRPL10, TCF25, UPK1A, ARNT2, DNAJA4, ALG12
Column: elife-70779-fig8-data2.xlsx-Raw_enrichment_results-Unnamed_1626
Caption: of the adjusted p-value of each term. See also Figure 8—source data 1 and **Figure 8—source data 2**  Enrichment results of the genes in the consensus module (colored ‘turquoise’)

Genes (118): TMSB4Y, NIPSNAP1, TOM1L1, CEMIP, ZNF470, CRABP1, GNAS, ACACA, LONP1, STRN3, EVPL, NAPA, LDAF1, SLC7A6, PROSER3, CSNK1G2, GDPD1, KDM5D, SERINC3, P2RX5, MISP, CHMP1B, NUDT11, DMKN, SLC26A11, PGK1, SRSF6, ZNF132, RHOV, REXO1, ZBTB45, ZNF441, CHP1, OCRL, TSC22D3, MPP2, FKRP, ULK3, MC1R, NPIPA9, ZGLP1, B9D2, L3MBTL2, ZFYVE1, LRRC37A, ATP6AP1, RAB27B, ALOX15, FAM219B, PIGS, MGAT3, CIAPIN1, KCNH6, FAM174B, VPREB3, ARMCX5, ATP6V0A1, CACNG5, ADGRL1, MED26, EPB41L3, RTN2, ZNF69, TNFRSF13C, HCCS, SLC23A2, GDAP1L1, PSMD7, PKMYT1, TRO, DNASE1L1, SP6, MCAT, ST13, SLC25A41, CBX7, GID8, SMIM17, IL17RA, OPRL1, RILP, MBOAT7, ATRX, FSD1, ZNF575, KRT17, CABIN1, GCHFR, C20orf203, SNAPC2, MAZ, HPS4, TLE5, PRMT1, ZNF675, TMEM185A, DEDD2, SPIRE2, MPND, CRHR1, AP2B1, PBX4, MEAK7, ABAT, CFAP119, PTGR3, CABP7, OSBP2, HCN2, ENDOV, IKBKG, GPC3, MOV10L1, ZNF48, TIMM22, NOP56, AP2A1, MAP2K4
Column: elife-70779-fig8-data2.xlsx-Raw_enrichment_results-Unnamed_1627
Caption: of the adjusted p-value of each term. See also Figure 8—source data 1 and **Figure 8—source data 2**  Enrichment results of the genes in the consensus module (colored ‘turquoise’)

Genes (119): NPHS1, RASL10B, SLC25A23, MN1, ZBTB45, CRYM, CAMKK1, MLLT1, WDR7, CRK, PRR15L, PRMT7, HSFX1, ATF5, TMEM38A, MAGEH1, ZNF526, MPND, YPEL2, PRRT2, GLTPD2, AP4S1, RIOX1, GDI1, MAGED1, LSM12, FBXL19, FDX2, HLF, FAM222B, MIEF1, LOC102724594, ATP1A3, TOX2, DNMT3B, TMEM186, ZNF878, XRCC1, ZNF69, TTLL12, RTF1, NLRP2, VPS18, PANX2, MPPE1, GALR2, TUBB3, TMEM143, L3MBTL2, THUMPD1, ACSL4, ADORA2A, ZNF681, CACNG4, POLR2C, SEPTIN3, SYNGR1, ZNF14, HAP1, OPA3, ATP6AP1, GDE1, PGK1, GNA11, AZU1, TCF25, COASY, ZNF835, ENDOV, NF2, CCDC157, FAM219B, CHRNA4, RANGAP1, KLF16, CLDN6, CPT1C, RPS6KA6, CCDC47, ZCCHC3, GPRASP1, PABIR2, CHRNA5, USP10, ARHGAP44, CABIN1, LRRC28, POLRMT, FITM2, CDS2, TLNRD1, EDN3, MSL3, SMIM17, GPRASP2, RPP25, RPA1, ZNF689, LRRC37A2, KCNK15, NPTX1, PTPRA, CTXN1, SPPL2C, GALR1, MPP1, AKAP8, TADA2A, DENND6B, UBXN6, KDM5D, TMEM200C, SLC25A14, GLG1, PEX26, RHOV, BTBD2, ARHGAP35, DRG1
Column: elife-70779-fig8-data2.xlsx-Raw_enrichment_results-Unnamed_1628
Caption: of the adjusted p-value of each term. See also Figure 8—source data 1 and **Figure 8—source data 2**  Enrichment results of the genes in the consensus module (colored ‘turquoise’)

Genes (120): BRCC3, HDX, ACOT4, SCAMP5, ELAVL1, GSK3A, EEF1A2, RPTOR, PDZD9, SEMA6B, KIRREL2, PITPNB, IRGQ, MGAT3, NECAB3, GDE1, NPAS1, SYNGR4, ZC3H7B, UPB1, PSPN, ZNF682, KCNG2, FLOT2, CACNA1I, REXO5, GDI1, MAGED4B, UBXN6, ZNF213, SLC43A2, ZNF473, VPS18, RTN4RL1, ATP2A3, ARHGAP36, WIZ, AP2A1, BEX1, DEF8, SGSM1, G6PC3, FRMPD4, AKAP6, RNF215, TTPAL, CSNK1G2, PDE4A, NFE2L1, QPCTL, RPP25, THUMPD1, RIMS4, MINK1, TRMT6, TMEM191B, KIAA0513, CACNG1, MED16, LSM14B, ZNRF1, CDIPT, CABP7, SCN4A, SMPD3, TINCR, GP6, DENND6B, GNRH2, RNF157, GGNBP2, DUSP14, NSF, PMM2, LYSMD4, UBL4A, ELAC2, CHRNA3, ITPKA, TCF20, AP3D1, RTL9, ZNF726, MMD, RPS6KA6, CFAP119, RANGAP1, FGF22, STARD5, RBM11, MPPED1, CRB3, GPRASP3, CELF5, MC1R, STX1B, PEG3, NRSN2, SIN3B, AFG3L2, PPP6R2, ZNF563, EIF4ENIF1, ZNF835, ZCCHC3, ZNF878, ARL17A, NPTX1, ARHGAP28, GDAP1L1, PRRG3, RTL8B, MLX, USP51, CHAC1, ACLY, ST8SIA3, ZNF574, CLTC, DOK4
Column: elife-70779-fig8-data2.xlsx-Raw_enrichment_results-Unnamed_1629
Caption: of the adjusted p-value of each term. See also Figure 8—source data 1 and **Figure 8—source data 2**  Enrichment results of the genes in the consensus module (colored ‘turquoise’)

Genes (117): KPNA2, BEX1, SEC14L4, OCEL1, YWHAB, SULT4A1, NSF, CHP1, WNT3, REXO5, NRSN2, COX10, BTBD2, DEDD2, DHRS11, SEZ6L, SCAMP5, PRPSAP1, TANGO6, ZC3H7B, DMWD, GABRQ, CHAC1, VSTM2B, KCNN4, SBF1, ADSL, RRP7A, BAIAP2, AVP, SRP54, SGSM2, SERINC3, DGCR6, SLC25A41, SLC25A23, NOG, TINCR, RPTOR, BBC3, CDKN2D, SAFB, ZNF626, KREMEN1, GRIN2D, SLC66A2, STMN3, APOOL, SEMA6B, TUBB3, RETREG3, LRRC37A3, EPS15L1, ADAMTS10, TCEAL1, G6PD, UBE2G1, ZNF668, ZNF304, CIC, USP7, STK26, PRPS2, DHPS, LRRN4, C17orf107, FAM156A, JSRP1, ZFP1, FBXO22, CCDC157, RDH13, PLCXD1, LDAF1, TEF, MEX3B, EEF2K, NRIP1, ZNF563, THUMPD1, FBXL19, CEP76, PTRH2, ATF5, NEDD4L, LRFN3, ZNF385C, UBQLN2, SEZ6, SGSM1, PAK3, PISD, RASGRF1, FZR1, ZNF711, R3HDM4, PALM, PNMA1, MIEF1, KCTD13, MTCL1, KATNB1, RTL8C, TRIB3, LTK, UBE2Z, RAB39B, TBC1D3L, GARIN5A, RILP, TUBB4A, GSE1, HDAC5, CERS3, MAP1LC3A, OR1F1, SS18L1
Column: elife-70779-fig8-data2.xlsx-Raw_enrichment_results-Unnamed_1630
Caption: of the adjusted p-value of each term. See also Figure 8—source data 1 and **Figure 8—source data 2**  Enrichment results of the genes in the consensus module (colored ‘turquoise’)

Genes (120): TMLHE, SYS1, KCNH4, ADAT1, HSD11B1L, TRIB3, DHPS, RBFA, DGCR2, BAIAP2, RALBP1, KCNJ14, PACSIN2, LRRC4B, PNPLA5, MRM1, HAS3, CHM, TEF, ALKBH6, HROB, USP25, ASMT, MISP, FBXO22, MAPK8IP2, CA4, RASL10A, WNT3, C16orf95, ARSG, ZNF317, TRAPPC2, TUBG1, HS3ST3B1, GGT7, RGS9, CHP1, ZNF526, DBNDD1, SAFB, CRYM, DNAJC5, C19orf12, SLC35E4, SEH1L, PRSS8, TIPE1, SLC25A17, RTF1, HS6ST2, CARM1, CSDC2, CAMTA2, TRPC5, RPA1, ZNF711, STX1B, HAPSTR1, MEIS3, REXO5, DEF8, USB1, IKBKG, RPAP1, ZNF66, DOC2A, VN1R1, RPRML, BMP2, SYNE4, GRP, ZNF263, SPIN3, EFL1, HRH3, RNF215, NRG4, EPS8L1, TOMM34, MFSD12, UBE2O, PVALEF, TMED3, LYPD5, TSPYL2, ASB7, TNFSF9, SLC25A23, GPR179, PHOSPHO1, INSM2, AP3D1, NSDHL, FBXW9, PKIG, ZNF749, DEPDC5, SMIM10L2B, BABAM1, DGKE, PAFAH1B3, POLR3E, LINGO3, TCEAL1, GIT1, ZNF410, MNT, KISS1R, HPS4, CSNK2A1, LZTS3, CRB3, SPNS2, LDAF1, ASPHD2, ZNF473, SLC35E1, ZNF772, MYPOP
Column: elife-70779-fig8-data2.xlsx-Raw_enrichment_results-Unnamed_1631
Caption: of the adjusted p-value of each term. See also Figure 8—source data 1 and **Figure 8—source data 2**  Enrichment results of the genes in the consensus module (colored ‘turquoise’)

Paper: PMC9005191 (part 125 of 167)
